Paper: PMC9568847
Gene lists read by software from the paper's tables and supplementary files (Rummagene). Names were converted to human gene symbols, whatever the organism studied; row order is not kept.

Column: main.nxml--Gene_name_Gene_symbol
Caption: GSDM family members (GSDMs) based on their N-terminal and distinct regions conserved in humans (**Table 1**)  Biological roles of gasdermin family membersGSDMAGSDMBGSDMCGSDMDGSDMEPJVK
Genes (6): PJVK GSDMB GSDME GSDMD GSDMA GSDMC
